Gene lists read by software from the paper's tables and supplementary files (Rummagene). Names were converted to human gene symbols, whatever the organism studied; row order is not kept.

Genes (1447): PARP11 INTS13 SLC35A1 ANKRD36C TMX3 TTC3 RNGTT PDS5A CHD1 GTF2H2C ARHGEF18 EXOC2 TMEM9B GRB10 RGPD3 RUBCN ZNF821 RANBP2 BORA DNM1L KCNQ5 VRK2 KLHDC10 PRPSAP2 ABCA2 TUBGCP6 MLX CPEB2 GSAP NEMF ADGRL1 SP100 NOL10 DHRS9 NPHP4 CNOT6 CCNDBP1 NABP1 NLRP3 CNOT1 TBCK CLEC2D BANP FYN DEPTOR ARMC2 INPP5A ARL1 TCERG1 SCAI SLC36A1 MAP2K6 FBXL12 IRF9 TMEM273 ALDH3A2 MARS1 UBXN2B ZNF627 PRUNE1 TMEM143 ZNF75D AGPAT3 AP2M1 MBNL2 N4BP1 BAZ2B TTI1 CARNMT1 CHD2 TRAPPC9 PREPL DNAJC16 TMTC3 SH3YL1 GK TFPI ZGRF1 RABGGTB COG3 HMGCS1 FBXO32 CDC27 RPP30 TNIK CENPE PTPN2 MANBAL RERE DDX52 CHD3 SLC44A1 ZNF616 NUP58 ZNF761 EFR3A TBC1D1 CEP83 PPME1 TMEM161B ZNF678 LMAN2L ELF1 URI1 SQSTM1 CEP41 CCDC18 DCAF17 CTDP1 RBPJ RAB2B PPFIA1 MAP2K4 ZNF786 PPP1CB KLHL2 INPP1 MAPK7 MOB1B PPHLN1 ANGEL2 USP10 NKTR SMCHD1 WASHC1 HNRNPH3 MSL3 CTCF SETDB1 EBP FBXO8 PIP4K2C NIPAL3 TNPO2 STXBP5 PPP2R2D KMT2A CHD8 RALGAPA2 SDAD1 CASK PIWIL4 ZNF451 NAP1L4 TMEM165 RAB27B YEATS2 BLTP1 PPM1K NBPF10 ZNF675 CDK4 ETNK1 ARFGEF2 MKNK1 TMOD1 ARFGAP1 LCK TRMT1L SLF1 NNT FRMD4B ZC3H12D ILRUN POLR1H TIAM2 SMARCA2 PDE4D PPP1R12B CASP10 ZNF595 ABCA5 IARS1 ARHGAP23 USP6NL ARHGAP31 MPP7 DPY19L4 NET1 CEP250 KCTD18 IFRD1 SAP130 PIAS1 CRACD RETREG1 EPG5 TNRC6B PXK FLVCR2 CLN5 ARHGAP11B NIPBL USP35 TM2D2 ALCAM PADI4 CNTROB CEPT1 TSPOAP1 TTC17 MRPL33 THOC1 NPHP3 SEPSECS ZBTB49 ASXL1 SANBR RAP1GAP2 BUB1B GPATCH2L LRRFIP1 ZNF266 C8orf76 LILRA5 KIF27 H2BC11 CLIP4 UTRN SMARCAD1 S100PBP MTERF3 ACTR8 FAM135A BRAF EXD3 RBM10 MAP3K4 PAG1 GPATCH11 SMIM11 NCBP1 ZNF566 CEMIP2 NAA60 LPAR2 RNF8 CREM MBP STK38L VTA1 EZH2 FNDC3A TRIM14 GFM2 USP42 FARP2 PCIF1 ACAD11 NCAPG2 L3HYPDH ABHD8 RRAGB GLB1 FBXW11 TEFM CERS6 MEF2A WIPF1 TYW5 SKP2 RAB3GAP2 RETREG2 FIG4 TMEM39A PFAS PIKFYVE NRG4 LANCL1 UTY SLC39A6 BICDL1 IPO11 NFKB2 BCL6 YARS2 POU2F1 TKT MVK NAA30 MED17 ATP2C1 ATG2B USP9Y WDFY3 TYW1 NCAPD3 KPNA5 DPP8 DOCK7 RTN4 BMAL1 KANSL3 KDM1A SLC12A6 GNE SGMS2 SLC17A5 ERV3-1 NFRKB DCUN1D2 GRK3 MOK TFDP2 TAMM41 COQ8B RGS3 FRS2 UBOX5 SENP6 ZCCHC10 GMCL1 CRTC2 KIF16B PRKCD CLDND1 HK2 UBA3 MORN1 SEC16A RFTN1 CASP8 ARHGEF6 CDK13 KDM7A CCDC138 CLK4 PATL1 FZD6 BIRC6 HUWE1 DDX47 BTBD10 SHLD1 CAPN3 SLC20A1 SCAF1 SLC4A7 FAS AHI1 UNKL RABL3 VRK3 ZNF587 CSF1 PRKAR1B MAD1L1 RAD51 UPRT KLF7 ZNF70 KIAA0232 GPCPD1 REXO2 TBC1D22B CTC1 DHX35 SENP2 SLC24A1 PHF20 EGLN2 ETFDH RRP8 BRCA1 ADNP2 OSCAR FBXO21 AKNA CDK19 HMGB1 MAST2 RBM48 ZBTB8A XPNPEP3 ADCY7 DOP1A CACNB1 MLLT10 ZNF202 GCH1 TLR6 LEF1 SFMBT2 TMEM131 B9D2 MXD3 RAB5B PPM1A TPTEP2-CSNK1E OSBPL3 NEK7 IFNAR2-IL10RB PPP1R3F WWOX UBR5 ARID4B PCM1 NBPF12 ELOVL6 ECHDC3 TAOK2 TRMT61B PRKACB UHRF2 TBP EHMT2 PIAS2 NAA25 CA5B MYEF2 ABHD17C RAB31 PCMTD1 MTERF1 TUT4 EXTL3 ZNF684 MYO18A ZSCAN30 AP1G1 ABCG1 TLK1 ADAM9 L2HGDH MON1A CEP152 ZNF331 STX2 GYPB CCNG1 ANKRD50 DEPDC5 GFM1 DCTN6 SLC3A2 PLEC CLEC7A GRK5 SMIM29 IKZF1 UBE3A OSBPL8 AFF2 VPS8 ELL2 ABLIM1 PEX11B ZNF350 TSNARE1 SPDL1 CRLF2 PINX1 RXRB SAR1A FLVCR1 MIA3 SLC43A2 TP53INP2 PLCXD1 SLC67A2 ZNF660 SHCBP1 KIF1B ANKRD28 TRMT10B OXCT1 PDCD10 PAFAH2 RNF146 MAPK12 MPZL3 MSANTD4 UVSSA NDUFAF5 FOXK2 IGF2BP2 ATP8A1 POLE2 KCTD1 ST3GAL6 ADAMTS10 NME6 LPCAT2 NCOR2 NGLY1 BECN1 SMARCA5 FMR1 UMAD1 AGO3 SULT1B1 SEC22C MPPE1 COPB2 FBXO38 EDRF1 MTMR1 TXNRD2 TLR1 PLA2G4A SLC25A12 NOL11 FMC1-LUC7L2 CREBBP DIP2A ARID3A LAMTOR3 SH3TC1 SNX19 UNK SP140 SMN1 PICALM SYNJ2 CCDC88C TMEM53 GALNT7 KIF20A DIAPH2 TRPS1 MOB3B CRBN ZNF160 CELF1 FASTKD4 ZNF250 ORAI2 THOC2 IFI30 F2R ARAF BLOC1S6 MMS22L DPY19L1 CPNE8 DHX40 LONRF1 SUSD1 ZNF789 SMPDL3A PAK4 BCORL1 ZBTB21 NRF1 GPAT3 TRIM39 PDCD4 SLX1A IDS USP38 ALKBH1 E2F8 BRD1 KSR1 CNOT9 RGS18 PRDM2 NKAPD1 ZNF273 RUBCNL ZCCHC8 ST7L BAZ1B SEC31A GGCX IL17RA WDSUB1 TOGARAM1 CYP2R1 KIN PARP2 NBPF9 TTC9C ZMYM2 BRCA2 FXR2 MMP24OS ZNF263 POMT1 ZNF10 ATAD2B NBN TNIP2 CNOT11 SLMAP ATP13A3 MSR1 RPGR SIPA1L3 BBX CLCN3 TRAK1 GLMN HDAC7 TMC6 KDM4C MAPKAPK5 SSH2 ZFYVE9 ZNF567 TTC8 BBC3 ITSN1 VEZT MACO1 STT3A QSER1 SPECC1 GUCY1B1 SCAF11 DCAF6 DICER1 ZNF776 DMXL1 PCNX1 TRMT44 ZNF333 PSMD5 LMBR1L PIK3R4 ANKRD36B METTL15 SEC24C MCM9 TRDMT1 ZSCAN2 PHC2 CD6 RECK ATXN7L2 PIAS4 PPAT KRCC1 ZNF584 RAP2A PALS1 ADORA2B LRIG2 TAL1 ATR HDAC9 HNRNPA3 DHX30 MTIF3 ZRANB3 THAP5 PRRC2A ZNF429 NLRP1 GMPR2 SLX4IP MRPL55 ZNF174 ZNF28 MAT2B HPS5 ZNF85 ARID2 RDH11 TBL1X NRDE2 UBE2Q2 KDM2A TOP1 EIF2AK3 PYM1 B4GALT4 MBNL1 SEPHS1 ANKRD54 RANBP3 TIFAB ITSN2 HGF GALNT3 EIF4G1 CSF2RB RASA3 THUMPD2 TRIP11 TMCC2 PCF11 PPIL2 CAMKMT CENPC ZNF25 ZZZ3 WDR83 RBM4B ANKRD10 KCTD9 NUP98 MITF MSN PRC1 SOAT1 TMEM181 CENPN MED23 UBP1 IL15RA SLC22A4 ZSWIM8 PRMT3 CPLANE2 AK6 POC5 NPTN RBM5 ATP10D ANKRD33B ULK4 KLHL8 ANKRD17 SLC25A44 VAMP1 RNF103 HDC ELMOD3 SLC71A1 CASP2 IMMT STX7 CALML4 TENT4A ZNF142 RPRD1B PPP2R5C BCAP29 CLK3 GBF1 SLC33A1 INSIG2 AKAP13 ERCC6L2 ITFG2 NCOA5 ZNF518B TBC1D31 ADAM17 ATG7 FCF1 ZNG1E SLC30A5 SNX16 KMT2E SAMSN1 SCAP CTR9 TIAL1 CHD6 BAHCC1 VPS54 DHRS1 MUC1 POLR3F MINDY3 ITGA5 ETV5 LCLAT1 GOLT1B FASTKD1 SMIM24 DHRS12 LYAR TRIM33 COPS8 TROAP SLCO4A1 SH2D3C SLC9A1 TCEAL9 GASK1B BCAT1 HLCS TXLNG RBIS RELT PIP5K1A FYB1 CTSL STAU2 RNF34 KCNAB2 SORL1 BICD1 KIF13B HECTD3 EIF4A3 RAP1A CYTH2 ERAP2 FAM221A LTAP1 MPHOSPH6 SDCCAG8 RPL36 ZNF804A DDX59 PTBP2 NDFIP1 EPS15 FRYL VPS13B MANBA INPP5F FBXO30 GPR35 PPARA PRKCE CSGALNACT1 NEURL4 AHNAK TEC DPY19L3 MYO15B MEGF9 PARG ZNF141 FANCI RFWD3 ZNF286A ABCA1 RIPOR1 IVNS1ABP U2AF1 PCSK7 TAF5 IBTK HELB PABIR3 HCFC1 LIG4 EDEM3 BCL2L13 ACAD8 MTERF4 GORAB CALHM2 RNF144B UBA6 EIF4H SEMA7A VPS13C WDR47 RNPC3 ZNF385C TRA2A SMN2 CD47 C2CD2 LRRC25 CHORDC1 PTPN11 SREK1 ZNF211 LYPLAL1 ERCC6 OCRL KLHL18 NEDD1 APEX2 VPS33B SYNJ1 TRMO FAM20B MTMR10 PAPOLG TEDC1 SAP30L CASP9 NECTIN1 KMT5B BUD13 EXOSC3 H2BC5 RBL1 MOSPD1 ATAD2 SFXN4 DNM1 RIC1 RNF111 UMPS BRD4 SMG1 SLC35F5 CHTOP UPP1 PID1 APOL3 GRAMD1C SLC9A6 TLE4 PDLIM5 RNASEH2B C12orf43 TFPT THAP2 ZFAND4 DNAAF2 PER1 MECP2 CYP2S1 WRN SUPT20H CCR7 ERLIN1 VPS13D EFNA4 EEIG1 NAT1 GDPD5 RASGRP1 PYROXD1 BID GRAMD2B RNF145 SELENOS ANXA2 RNF38 TCAF1 CUL3 ANKRD44 ATL2 MTF2 FKBP5 STK17B OBI1 ZNF234 GALNT11 MRPL43 TMOD2 SUV39H2 KIF13A CPM ZSCAN25 APH1B ARHGEF3 ZBTB40 TUT1 ADIPOR1 AGER FAR2 TMEM63A LARP4B WASHC5 ZDHHC16 TRIM26 PHF7 HNRNPH1 ALG11 G2E3 GTPBP10 MAP2K7 KIFBP SIN3B IFNAR2 FAM13B SEPTIN11 RASSF2 NKIRAS1 B4GALT6 MBTPS1 PSKH1 NDUFAF7 SMAP2 AKAP7 RGS19 ATP6V0A2 LDLRAD4 AMBRA1 ZCCHC4 SUPT6H ARCN1 VLDLR RNF19A SEPTIN5 ZCCHC17 SLC25A24 ZFYVE16 EGFL7 TDRD7 UTP18 APC MTRES1 CD46 ELAC1 POMGNT2 LRFN4 UBE4B CDK11A DOT1L WDR27 GLS TSC1 SRPK2 NDUFB2 THAP6 SDF2 TRIP12 ZNF707 PLSCR1 CLEC4E ADAT2 ARFIP1 USP33 OPA1 MRS2 SECISBP2 MLKL DIDO1 INCENP ALG6 FAM161B NBPF26 PPP4R3B HMGXB4 PYROXD2 UBC TET2 PHTF1 MDN1 TASOR2 POLB DCAF1 ZKSCAN5 MAPK14 FIZ1 VPS13A SYNRG CHST15 RPL21 MTSS1 POLK ARHGEF1 RASA4 YWHAH GANC MELK POLR1B STAU1 ZNF714 DMTN EMSY TSPAN5 HYCC1 PPWD1 CAST CARMIL2 VAMP4 POMK SLC9A9 SRP19 KDM6B MAFG PIGG C22orf39 CHUK TNRC6C ADRM1 TMEM25 CD83 SNX27 PLD1 DAPK1 ACACA ZNF514 NMNAT1 CSPP1 ZNF638 TUBD1 DENND4C AQR ITGAV DNAJC13 ALG10 PDE3B NR2C1 DNAJA1 POLDIP3 TBCE MAP3K1 C1orf52 ANAPC1 CTH PPP1R7 TANK DCPH1 GEN1 RIPK1 ZNF486 USP15 ZNF680 KMT5A SON FBXL4 GRK6 GALK2 ATXN7L1 PPARD ARHGAP19 KLC1 CCNL2 PRDM10 PRXL2C DESI2 ELF2 STAMBPL1 HIP1 NSDHL SNX4 NEDD9 PAAF1 CDK14 SFMBT1 HSDL2 LIN9 SACM1L CCM2 POLQ ATAT1 NR2C2AP P2RY14 DIABLO ABHD11 DHX32 MFSD8 ARHGEF11 CFAP45 ANGPT1 CYB5R4 USP24 TOMM40L PDK1 SNX13 GTF2I TTC21B NAA20 HEATR3 CLASP2 ZNF84 DCAF16 ZNF212 BRMS1L SCLT1 ANKRD12 TRANK1 TULP3 SPTLC1 ZDHHC6 USP30 MRPS17 PPRC1 SEC14L1 TTC24 DBF4 CD300A RAB10 MOSMO NT5C2 VCPKMT SP110 DENND3 NPIPB4 TRPM7 TBC1D5 XPO7 COA1 USP53 LUC7L2 LONP2 ESYT2 SAMD9L DNAH1 RRM2B GPATCH2 MAP4K5 NDRG2 DST PANK4 ZNF260 SLC2A9 STRN3 YTHDC1 DUS4L NFS1 C2CD5 ACSL3 PPP1R37 ENTPD5 IQCE UHRF1 GBP4 PPP3CA SESN1 DHX36 NAGK DGLUCY HMGCR FAM111A ANAPC7 BIN1 SAMD4B KIF21B RAPGEF2 PIP5K1B SENP7 GALE C1orf159 PAQR3 CCDC82 BACH1 SBF2 SLC25A30 DCUN1D4 MON1B PUS10 MAP3K14 BRWD3 PGBD1 PUM2 CUL5 MAPK8 SYK RWDD3 APAF1 AGFG1 FAM3A ZFYVE26 HERC3 FAM107B TARS2 PHACTR4 POM121 RGL4 IFT88 ANKRD13C RIF1 NEU3 TFDP1 DTWD2 NHLRC3 ZNF91 LDLR CYTH1 SLCO4C1 YDJC SLC35D1 ZBTB9 PRKCSH EDEM1 ECT2 ARHGEF40 MED12L MOSPD2 TCTN3 NUP155 EPC1 ACSL1 GAPVD1 SPTAN1 TAF4B ZNF717 CFLAR MPHOSPH9 DOP1B ESS2 MX2 ARL15 PRR5 GAPT DOCK10 RASGRP3 CUL4A DHX57 NEMP1 TLN1 LBR USP37 UBN1 TUT7 DDX3Y FGD4 FAM177A1 CALU SPG11 MAST3 HERC1 HP EXOC6 CYP20A1 FNTB TRIM41 EFCAB13 SETD4 GAB1 MMP25 SLC25A51 SETD5 TBL1XR1 G3BP2 CCP110 SH2B2 BCS1L EFCAB11 MGAM DEF8 SIRAL2 UBXN8 CNTRL PFKFB3 ARID5B TMEM38B ATP2B1 PRAG1 MGME1 ZNF664 GCNT2 CLIP1 MX1 HDAC8 ZNF254 BTN3A1 AMPD2 SGMS1 ATOSA ADIPOR2 CEACAM21 CHRNA7 LRRC27 WWC3 BPTF TBC1D13 DDX60L PTPRA NOTCH2 PPP6R3 TAGLN2 SOS2 PABIR2 ATRIP ATP11A RHBDD1 RC3H1 FNIP1 SHC1 LATS1 ARHGAP25 BRWD1 HRH2 MRTFB ANKRD36 ZC3H18 HK1 C2orf42 ZNF467 ALPK1 ZNF253 TPP2 TMEM41A BAZ2A TMEM260 HELZ PTPRS STXBP4 RPL9 ZNF487 TAF11 SYTL3 IL18R1 SLC35A3 TAF2 CIAO3 FRY ACSM3 NIPSNAP3B WDFY4 M6PR DDX50 SUZ12 ST8SIA4 MCTP2 TINF2 HLA-DQB1 SLC68A1 EMC10 HIRA BTBD7 PTPN9 ABHD2 ALKBH6 SRSF10 ZNF329 RASA2 HIVEP3 ELMO1 NOTCH2NLA RPL17 ANXA6 PDE8A SLC37A3 AP1B1 KCTD20 PPFIA4 SRSF4 KNTC1 MTHFD1L USP13 DLG5 FBXW7 MYO5A FANCM BEX4 PWWP2B UBE2V1 RSBN1L AGPAT5 SCAPER DOCK5 JMJD1C MTOR ABCD4 RAD51AP1 GCLM SGK3 SYNE1 SLC71A2 MCTP1 PCNX4 ATP9B PHF20L1 TP53BP1 EPB41L3 GCN1 THAP3 KIFC3 CENPO SELENOI PANK1 TRAPPC13 ENTPD4 SENP5 INPP4B NFYB FUBP1 CCDC66
Column: 41467_2022_35369_MOESM8_ESM.xlsx-Cluster_2-Gene
Caption: discovery. First we applied CHESSBOARD to a joint dataset (samples = 1089, LSV = 296**5)**  Supplementary Data 5

Genes (550): NBEAL1 NGLY1 TSEN54 ADD2 FBXO46 BRWD1 HIP1 LRRFIP1 IFI44L TNFRSF10B RBM25 PYROXD2 ITSN1 UBE2K HDAC4 PARPBP EIF5 RPS6KA2 SSH2 IRF4 TSC1 SPSB2 IL33R GAB1 REV3L COL24A1 CLASP1 CYSTM1 POFUT3 MZB1 GALNT2 HEATR3 BANP DGLUCY C22orf39 LARS2 DENND10 ATP6V1A SIRPB1 TPGS2 PARP12 TMEM216 NF1 IPCEF1 TRIM26 FRS2 OAS1 HMBS THRAP3 GNPTAB MMP24OS NUP210 RHCE HPS4 TRNT1 CHLSN ZNG1A CAMKK2 AVPI1 DHX32 CD55 G3BP2 LIPT1 ANKRD36 FNBP1L TTL HNMT APEX2 ZNF783 RBL1 GEMIN7 RPS10-NUDT3 LRRC27 XRCC4 AKT3 LTBP3 CAST FRMD3 COASY TASOR2 UNC45A NT5C2 FYB1 ETV6 HDAC8 FAM13B DEPDC7 EHMT1 TMEM51 BANF1 NPIPB2 SASS6 NECAP2 MTMR4 TIPE1 ZNF577 SNURF TAMM41 SUDS3 HNRNPH3 STK16 MEST RBM10 PPP1R16B DOCK2 LIN54 SLC12A6 N4BP2L1 FXYD6 ULK4 MTMR1 LZTS2 GALNT7 ZNF765 ERGIC1 EFCAB13 MYH10 C5AR2 SSR1 MSR1 MACF1 NR2C2AP APOBEC3B DNAJC27 ALOX12 CIDEB ZNF518B DENND5B KIAA0232 RGPD8 ZMYM2 TVP23C-CDRT4 ZGRF1 EIF4G3 VLDLR HNRNPA3 ATP8A1 FKBP14 ATOSA ZNRF1 TRMT11 PIAS4 S100A16 TDP1 DNASE1L1 ICOSLG NDUFAF5 FHL1 GAS6 CRIM1 NCOA5 MX2 RGPD3 ADARB1 ZCCHC4 HSPBAP1 FOCAD NRG4 APBA2 STK4 SAXO6 DENND1A PKD1 ARPP19 PDE4D FAM120AOS TYW5 PDCD6IP METTL3 ANKS1A IARS1 MAP7 PIAS2 HROB WDR37 IQSEC1 ZNF605 MIGA1 WDSUB1 LRRC40 TSGA10 CLIP4 ZFAND4 STAU1 MEF2A ANKDD1A PI4KB TOR1AIP1 DCPH1 NR2C1 ZNF611 IL4R SLC44A1 SLC9B2 DDX60L NICOL1 EWSR1 ATP11B OSBPL8 OCIAD2 BROX GBP3 CEACAM21 DRAM2 MMS22L ABLIM1 PARP14 THUMPD2 KDM5D RDX ERAP1 JADE3 GPR137B MNAT1 ATP6V0A2 TK2 MELTF NIN AAK1 PALLD GID4 ULK3 TNRC6A TP53INP2 MLLT3 ASCC1 REC8 PTGES3L-AARSD1 ARHGEF10L MPV17 PIKFYVE MAPK14 SLC38A9 NAA30 ALDH3A2 DDHD1 KDM7A ANKRD36C COX7A2L ABHD2 TXK ASPH TRA2A AMBRA1 IL15RA DCUN1D2 COPB2 SFPQ USP20 NBPF14 PIK3R2 AK5 FTCDNL1 PER1 GGT1 SIMC1 MTCP1 TSPAN7 CYRIB MEAF6 CTBS CFAP44 RIC1 RNF213 TMEM234 RAB3GAP2 TMEM33 CCDC13 MTERF3 SNX20 BICRA BECN1 ABL2 IKBKG SLC18A2 KDM2A IPO11 NDUFAF6 MRS2 HOOK2 ESAM GPCPD1 NKTR ABCD4 ERMAP PARP2 MFF RBM14 RIF1 NCOA6 PBRM1 PPARGC1B CLEC3B SEC31A PRKX DPH7 ILF3 SLC3A2 UGCG TBC1D5 COA1 APAF1 LAMTOR3 ABCA1 MDC1 MAP4K3 ADD3 TBC1D31 TFPT TOPORS WDR89 SIGLEC12 RAB11FIP3 TNS1 PLAGL1 PPP2R5C ZCWPW1 ADAM28 NEDD9 RTN4 MAPK9 RRN3 CARD11 ZNF808 ARB2A DENND3 SWT1 AKAP13 ETV3 PLSCR1 ASNS XXYLT1 PPM1G CRACR2B EFR3A PPM1K ATP11A CTC1 RGPD4 LEMD3 ATP2C1 RSPRY1 TUBE1 SPAG9 SIK3 PPP1R3B TMEM260 TNNT3 TBC1D24 MRPL43 SYNJ1 ERAP2 LETM1 SIPA1L1 TMCC3 PCNX2 PTPN2 TENT4B MFSD1 MBOAT1 ZDHHC6 NBPF8 ARMC2 NRIP3 MRNIP HIRA WDR77 GPRC5C ATF7IP ZSCAN21 HOMER2 SEC14L1 CCDC88C PDE4A TBCEL NR2C2 FNDC3A TCF25 ZNF875 MICA ATG7 TARS2 RALGAPA2 UBE3B ARHGAP23 USP12 PTPRC CLEC4E PTPRJ GSAP C2orf92 DIDO1 SUPT6H LTB4R CFAP210 HPGD TC2N NBPF26 MAP3K7CL TAL1 TMEM62 MAGED1 GHRL HNRNPL PLA2G6 BACH2 DHX16 TRMT13 VPS16 ZNF821 CCDC82 CMSS1 PSMD12 SYNJ2BP-COX16 SENP1 SLC4A7 BLK DHX40 GGCX ELOVL5 MAP3K3 ZNF266 SLC35A3 VPS37B MBOAT2 ZNF442 ARPC5 NCAPD3 ROBO3 NOL4L SRPK2 CDK2AP1 POLG2 DHX34 CCDC66 SPIN2B NAA25 ZKSCAN5 DENND6A IRF7 LPP POU2F1 MIB1 COQ10A TNKS2 SLC16A7 VPS8 NEK3 ZNF780A RAD50 RABL3 RPL6 ITPKB CSTF3 AKAP9 ZNF69 SLC20A2 FAM135A TVP23C ZNF419 GOLGA8A MICALL2 KIF13B TRRAP MFSD8 GALE HELLS DNAJC1 SLC22A15 TRAPPC11 SYTL3 ATP7A PEX14 FTO PLEKHA5 IRAG2 CARNMT1 C11orf24 OSBPL9 TNRC18 CD22 MYO5C RAB22A BAZ2A FCER2 FRYL UMODL1 ARHGAP30 POLK DOCK1 PGAP2 RBPMS PSIP1 WDCP MFSD6 PECAM1 ZNF582 PDCD4 MIA3 CDC16 MYO15B WDR45B ABO LRFN4 DDX59 PIGB CDPF1 FBXO8 PRPF40A PIP4K2C SAT2 POLE2 DENND2D STON2 SLCO4A1 PLEK GTF2IRD2B ANKS3 POLR3G TBL1XR1 HOXB3 TRANK1 NAF1 ZEB1 PEX1 MVD ZNF254 ABCD3 TMLHE SBF2 GTF2I ZNF107 SUSD3 ZBED11 SPNS1 NFIX PXK REPS2 AUTS2 KANK2 NUB1 CD72 ZNF124 ARHGEF3 RPTOR HPS5 AUH HRH2 SLC6A6 USP33
Column: 41467_2022_35369_MOESM8_ESM.xlsx-Background_2-Gene
Caption: discovery. First we applied CHESSBOARD to a joint dataset (samples = 1089, LSV = 296**5)**  Supplementary Data 5

Genes (831): ATRIP TLE4 MAPK14 CYSTM1 ERAP2 UPRT SLC22A4 ANKRD44 ZMYM2 SAP130 CUL4A EPG5 CTC1 MTRES1 IRF4 NCBP1 PLEC RASGRP3 TBL1XR1 KCTD9 TRIP12 CDK19 ABHD11 ECHDC3 UTY LRIG2 LRFN4 FZD6 PPP1R7 FBXO38 AK6 ATP13A3 CRBN DDX47 ZNF518B DPY19L1 VPS54 MAP3K7CL UNKL SH3YL1 TP53BP1 LTB4R BRD1 BRWD1 ITGAV ACTR8 GRK3 GALK2 DENND3 SCAPER MAPK8 PTPRS EEIG1 RALGAPA2 FMR1 USP33 SLC35F5 ADCY7 RBIS TSPOAP1 TLN1 YDJC TEDC1 KDM7A ADIPOR2 TAMM41 SNX4 POLR1B HELZ INPP4B SLC35D1 NEDD1 UBR5 RNF38 FAM111A KMT2A ADIPOR1 BCL2L13 PPARD SLC30A5 NPIPB2 SLMAP GANC MAPKAPK5 APC SUPT6H SP100 SCAP KIF21B RBM14 LRRFIP1 SCAF11 CCNDBP1 ZC3H18 EXOC2 CD300A ADAM17 MZB1 GHRL DIP2A DCAF6 TRIM14 LMBR1L NIPBL SPECC1 SPTLC1 KIAA0232 MVK MAP3K14 NRF1 THAP3 NBPF9 ZBTB40 SENP5 NDFIP1 PPM1K SEPHS1 PRC1 RETREG1 AKT3 HSPBAP1 GALE IL17RA ANKS1A MIA3 MAST3 CUL3 POLDIP3 RNF111 CSGALNACT1 NPTN THOC1 MEF2A ATXN7L2 STAU1 PDCD4 RNF145 SGMS1 MEGF9 CARMIL2 PGBD1 PTPN9 NCAPD3 TRMT1L MYEF2 CNTRL TCERG1 ST3GAL6 CTSL CHUK MTOR USP42 C12orf43 NAA20 ERCC6 SENP1 GCLM SECISBP2 RAB3GAP2 NFS1 DNM1L PPP1R37 CDK4 TRAK1 CPM MTF2 TYW1 DNAJC13 NRG4 ZCCHC10 RDH11 RELT MRS2 CREBBP UTP18 EIF4G3 SLCO4A1 NPIPB4 ARHGEF40 TOGARAM1 CHORDC1 UNK NUP58 RGS18 ARHGAP19 TMEM165 SASS6 PATL1 EFR3A ANAPC7 FBXL4 FAM13B IQCE TMEM41A TBCK CCDC66 RIC1 SYNJ1 C2orf92 KLC1 BRAF TNS1 ATAT1 SLC71A2 DENND4C STAMBPL1 ARFGEF2 LTAP1 ZNRF1 E2F8 BCAP29 SLC25A24 CTDP1 PPAT CLN5 CCM2 ACSL1 SELENOS CNOT11 SLC33A1 NABP1 TAF2 MOB1B PRAG1 ANKRD36C GRK6 TCF25 MAGED1 FBXO46 VLDLR GOLT1B PYM1 NEMF BIRC6 ZCCHC17 TINF2 L2HGDH RIF1 UPP1 DOP1A TMEM25 PRRC2A C1orf159 SREK1 INPP5F UBP1 MTSS1 EPB41L3 SEC24C PCM1 STX7 DOT1L APEX2 NCOR2 SLC39A6 SLC24A1 UMPS BANF1 DPY19L4 RRP8 WDR37 RASGRP1 TSNARE1 WDFY3 RBM5 FBXO21 ANKRD36 RAB10 PTPRJ UHRF1 IBTK ESS2 DOP1B RASSF2 PAQR3 UBXN2B TMEM53 SLC2A9 EDEM1 FNTB DNAJC16 VPS13C PLA2G4A BBX PRMT3 LARP4B MTMR4 LILRA5 WIPF1 FNDC3A GAS6 UGCG POMGNT2 TOP1 COL24A1 PHF7 SMAP2 CDK11A HCFC1 CUL5 CD6 CLEC2D FXR2 ANKRD12 ANKRD33B PXK YWHAH TMC6 KDM6B LIN9 ELL2 MED23 ARCN1 APH1B CDC27 LCK SCLT1 CHST15 KPNA5 MAST2 ETFDH RUBCN TBCE RANBP2 SLF1 AGPAT5 MTERF3 CEPT1 HNRNPH1 GFM1 TOMM40L UBE2Q2 PPP4R3B ATP6V0A2 SRSF10 ABCD4 ANKRD54 TMEM260 ANKRD10 NR2C1 TFPT VAMP4 TUT7 ADRM1 LPAR2 GTF2I IL18R1 POLE2 IL15RA THUMPD2 CHD6 BEX4 TARS2 SORL1 KIF13B ABCA1 TMTC3 SMARCA5 POLR3F CNOT6 SOS2 B9D2 MAP3K4 HUWE1 ARHGAP31 IFRD1 USP13 FANCI RBPJ ERCC6L2 ZNF714 GBF1 PPWD1 GGCX CLCN3 SETD5 COPB2 TC2N CDPF1 TBC1D13 ASNS MMS22L TRPM7 RPL21 PIGG PLSCR1 ZNF780A RAD51AP1 NUP98 CTH PDCD10 SCAF1 SLC4A7 WASHC1 MFSD8 XPO7 VPS33B ALG6 PPP2R2D ZNF75D HERC3 USP37 GRAMD2B TMX3 PIK3R4 RPP30 KIF16B AGFG1 AMPD2 PINX1 RPGR STK38L NEK3 MDN1 NEURL4 NUP155 POM121 KCTD20 SP140 GPATCH11 OSBPL8 PDE8A PGAP2 MPV17 CENPO MOSPD2 SLC3A2 ZNF442 RAP1GAP2 NCAPG2 PIAS2 RPL6 AGPAT3 BAZ2B HNRNPA3 FAM20B EIF4G1 UTRN NOL10 MINDY3 REXO2 CHTOP NDUFAF5 TCTN3 DIABLO ARID5B RSBN1L DMXL1 B4GALT6 SNX13 PLD1 MX1 CAMKK2 LRRC27 ATP11A PARP2 ETV3 LONP2 KRCC1 NBEAL1 G3BP2 ZFYVE16 ANGPT1 CHD2 THAP2 PDS5A TRIM26 RXRB USP12 NGLY1 ITGA5 PPP1R3B ZNF124 TAF11 ATG2B C2CD5 CALU SMN2 RIPOR1 YEATS2 MBTPS1 DOCK7 EFCAB11 USP53 APAF1 ACACA ZSWIM8 COQ10A SACM1L GLB1 PEX11B CLK3 WASHC5 CNTROB PIAS1 MLKL EIF4H CRTC2 BAZ1B SMN1 LDLRAD4 SLC43A2 RNF213 CASP8 C1orf52 BACH1 MARS1 SH2D3C TTI1 FKBP5 MANBA TRIM33 DUS4L SNX19 PPP2R5C ATAD2 TSPAN5 POLR1H TPP2 DESI2 FAM135A GK RBM10 NDUFAF7 GPAT3 ZFYVE26 PDLIM5 MPP7 ECT2 USP24 ATP10D ABLIM1 POMT1 ORAI2 KIN S100PBP EPS15 CTR9 TNIP2 GPATCH2L HEATR3 PICALM SYK BRMS1L COPS8 ATL2 TTC21B G2E3 GALNT7 LMAN2L BLOC1S6 UBE2V1 SDF2 TXNRD2 ATP8A1 UBE4B PADI4 PTPRA YTHDC1 MOB3B UBN1 U2AF1 ZGRF1 HMGB1 PAAF1 HMBS UBE3A SFMBT2 HPS5 ENTPD4 SLC35A3 AMBRA1 APOBEC3B ELF2 TMEM161B PPME1 TUBGCP6 SENP7 PHTF1 HERC1 SUZ12 NBN VPS13D IVNS1ABP CCDC138 PHF20L1 ERAP1 RTN4 LEF1 VPS13B VEZT LRRC25 TFDP2 TEC HDAC8 CCR7 TMEM131 XRCC4 MLLT10 SLC12A6 IRF9 RABL3 RSPRY1 WDR89 KMT5A FCF1 TNPO2 ARL1 TMOD1 P2RY14 ATR ATP2C1 KLF7 BID ZNF566 EXOSC3 POC5 SEC16A RNF34 DHX34 SDAD1 PDE4D EDRF1 PRKACB MCTP2 WDR47 NBPF14 CRACR2B MAD1L1 PAFAH2 GPCPD1 PIKFYVE AKNA PHACTR4 SIRAL2 DENND2D SPG11 C2orf42 NSDHL DPY19L3 EZH2 PIAS4 XXYLT1 NIPSNAP3B KIF1B INTS13 TDRD7 FASTKD4 ZCCHC4 GRB10 TTC24 FLVCR1 ZNF664 CEP152 MLX NECTIN1 CCDC88C TASOR2 XPNPEP3 CFAP45 MACO1 TBL1X POMK PDK1 MAPK7 SOAT1 FBXO32 PIP5K1A MMP24OS GUCY1B1 SRSF4 NR2C2AP TIAL1 SENP2 HECTD3 SPDL1 IPO11 CALHM2 SIK3 ANKRD13C ZBTB49 MPPE1 ZBTB8A DNAJA1 TRMT10B ZDHHC6 FXYD6 MX2 TBC1D31 DDX59 ATG7 TRIM39 KDM2A PIP5K1B TBP HDC PCIF1 SH3TC1 CLEC4E SEC31A ITSN2 RAD51 PHF20 POLB CYP20A1 SON HNRNPH3 KCTD18 ESYT2 SNX27 ABHD17C SELENOI SBF2 TUT4 SUSD1 DHX40 PABIR2 PPIL2 DCAF1 NFKB2 FUBP1 TMEM63A ARID2 NAP1L4 SANBR VPS8 CNOT9 SEC22C SRP19 MPHOSPH6 PLA2G6 CHD8 WWC3 SLC9A6 HYCC1 FRYL LYAR CD47 MITF CYTH1 IARS1 RC3H1 SHC1 SEPTIN11 CENPE IFI30 GFM2 FOXK2 AQR ARID3A CLIP1 DHX36 TBC1D1 DDX52 DCPH1 ABHD2 TBC1D22B POU2F1 TVP23C TMEM38B BCS1L CHD1 FNIP1 ZNF91 IFNAR2 DDX60L CENPC SIPA1L3 KANSL3 AGO3 PTPN2 PCMTD1 CDK14 TROAP RBM4B MECP2 CPNE8 SMCHD1 AFF2 LBR CLDND1 KDM1A KCNQ5 PSMD5 DNAH1 PTPN11 CYP2S1 DIDO1 FOCAD CARNMT1 BRCA2 PCSK7 ZFAND4 FARP2 WDR83 HIRA GMCL1 GALNT11 USP30 TSC1 GSAP ARID4B SPIN2B SPSB2 EHMT2 DBF4 TRANK1 ACAD8 C22orf39 ABCD3 TRMT61B WDSUB1 BAZ2A KLHL2 THOC2 DEPTOR BECN1 ANAPC1 KLHL8 PIP4K2C SLC20A1 TFDP1 CSPP1 CASP9 MICA SGMS2 CCDC82 ZNF605 PDE3B DDX50 EGLN2
Column: 41467_2022_35369_MOESM8_ESM.xlsx-Cluster_3-Gene
Caption: discovery. First we applied CHESSBOARD to a joint dataset (samples = 1089, LSV = 296**5)**  Supplementary Data 5

Genes (1231): MTERF1 ZNF331 ESAM ZNF707 PIAS4 ZNF385C ALG10 PIWIL4 SLCO4C1 ARHGAP25 MMS22L NFRKB PECAM1 STK16 HDAC7 SLC33A1 RALGAPA2 SCAI RAB27B KCTD9 NFIX RBL1 ZBTB21 M6PR WDR45B BRWD3 NIN LDLRAD4 IFT88 PLEKHA5 CRACR2B SH3TC1 KMT2E GBF1 SLC36A1 PLAGL1 LEMD3 ELOVL6 MBNL2 PLD1 MIA3 MYO15B L3HYPDH HLA-DQB1 DIDO1 PEX14 PDCD6IP RNF38 LAMTOR3 MCM9 KIF13A HIP1 FRY NBPF26 BBC3 BCAT1 HMGXB4 ARHGEF6 POLQ DCTN6 LRIG2 BCORL1 LCLAT1 COASY RPL17 ZNF611 IKZF1 ZNF141 IPO11 KIFC3 TTL TENT4A MX2 OCIAD2 IDS RPL36 TAL1 SIN3B DTWD2 TRDMT1 STK17B DENND4C PHF20 FRMD3 NGLY1 TARS2 OSBPL9 REC8 TRRAP TCEAL9 TUBD1 RRAGB DEPDC7 PPP2R5C SSH2 ILRUN ACSL3 ZNF486 PUM2 MBOAT1 PPM1K SHLD1 GSAP AP1B1 RHCE ANKDD1A HMGCR GALNT7 RGPD3 NEDD1 ARID4B APBA2 TNRC6C C2CD2 BBX DHX32 EIF4A3 SNX16 WWOX FAM13B CEP152 TRA2A ZNF714 ZNF783 FAS RUBCNL ATP2C1 LDLR ADAM9 GCNT2 RPS6KA2 DHX16 TRIM39 PIGB ERGIC1 ZNF286A PHC2 BICD1 S100A16 NIPBL ZNF627 SLC4A7 ITFG2 TMEM181 GID4 MAP4K3 SELENOI RAB11FIP3 RGPD8 PRKAR1B TAOK2 NLRP1 LPP NOL4L DNM1 VRK2 NT5C2 ZMYM2 SLC9B2 ERMAP RPL9 RAB3GAP2 CCDC18 MMP24OS SULT1B1 HDAC4 ZNF789 ERV3-1 CASP10 HPGD EFNA4 LEF1 ZNF107 USP30 ATP11B SIMC1 HDAC8 GORAB NAA60 MYO5C LUC7L2 UMODL1 MLLT3 PSIP1 HOXB3 MAFG SNURF INSIG2 ASPH ELMO1 DCPH1 ALCAM CTBS ZNF273 POMK TNIK PALLD FBXL12 SLC20A2 MON1B TMOD2 KDM4C UBXN2B IL33R PTGES3L-AARSD1 PANK1 CSF1 ATXN7L2 SLX4IP SAMD4B ASXL1 SUPT20H ADCY7 TK2 ZNF680 PPP1R12B CYP2R1 NCOA6 C22orf39 AGER SWT1 CTH CDC16 NAP1L4 MSANTD4 ULK3 WRN TCAF1 NAGK KIAA0232 DPP8 GTF2H2C USP10 MEF2A ZSCAN21 GNPTAB NEK7 ARFIP1 TNRC6A ZGRF1 PCNX4 ABHD8 DNAJC27 ZNF567 MRPS17 FTO PLA2G4A NF1 GTF2I ATP6V1A DUS4L AKAP13 ULK4 PEX1 SUSD3 ETV6 TAF4B SLC35A3 DHX30 GASK1B BIRC6 PRXL2C GRAMD1C SEPSECS NEU3 ATF7IP FRS2 AAK1 NECAP2 MAST3 N4BP1 HP PRKCSH CARNMT1 ZNF160 OSCAR FAM107B ALPK1 PWWP2B DDX47 MBOAT2 PSMD5 WDR77 CDK13 CCDC88C TRIM26 ZCCHC8 NAA30 NPHP4 ZNF85 CEP41 ZFAND4 MRPL55 TMEM9B ZNF786 TRANK1 HLCS ARHGEF11 CHD8 IRF4 BTBD7 TRIP11 ZNF808 DIAPH2 MRNIP STXBP4 USP38 ABCD4 ZNF761 FAM221A EXOC6 DST GDPD5 BUD13 CEMIP2 DHRS9 ZBED11 ZDHHC6 SLC25A12 CHLSN CTCF ZNF211 TAGLN2 RAD50 TP53INP2 CEPT1 FUBP1 ABL2 USP53 BTBD10 USP6NL ZNF717 TOGARAM1 RRM2B DDX59 DDHD1 FAM120AOS MRS2 ZNF467 ATAD2B TMLHE RDX POLG2 SLC18A2 MAP2K6 KDM2A ANKRD50 HNRNPL SNX20 NHLRC3 ZCCHC4 BACH2 ZKSCAN5 SMARCAD1 H2BC11 USP37 OPA1 CIDEB TRAPPC11 DHRS12 APAF1 SLX1A MXD3 FAM177A1 SEC14L1 CASP2 CCDC66 ILF3 LRFN4 PAPOLG GPR137B TMCC3 CD22 CRACD TASOR2 FTCDNL1 DENND1A PRR5 LIN9 TIAM2 TXLNG TBL1X HNRNPH3 RANBP3 VCPKMT ADAMTS10 BECN1 HROB VPS37B PALS1 ELL2 DCAF16 OSBPL3 FIZ1 TMEM33 ZBTB9 DMTN PDE4A KCNQ5 PANK4 TAF5 ZZZ3 ARHGAP30 CACNB1 UBE3B NOL11 PRKX MTMR1 PYROXD2 TMX3 SLC6A6 ZNF595 HPS4 BCL6 TBC1D31 ZNF638 LIN54 MCTP1 DENND6A APOBEC3B SLC68A1 DEF8 SLC38A9 CSTF3 CD46 STON2 ANKRD36C BLK ZNF660 CAST ALOX12 LONRF1 ZNF419 HK2 WDFY3 DOP1A ALKBH6 DLG5 MELK ARFGAP1 CERS6 ADARB1 POLR3G NEMP1 ARPP19 GMCL1 HIVEP3 PIAS1 DNASE1L1 DCUN1D2 UBOX5 APOL3 ZFYVE9 TOPORS SRPK2 GPR35 TFPI REV3L THUMPD2 GALE COG3 SYTL3 SIPA1L1 MAP2K4 SSR1 TENT4B RGPD4 ELOVL5 PKD1 TLR6 ZNF678 FLVCR2 MOK FLVCR1 TRMT13 FMR1 FGD4 PFAS DESI2 CLEC3B MYO18A SLC37A3 ARHGEF10L CAPN3 SLC44A1 SPNS1 ATP2B1 CLEC4E FCER2 SLC25A44 RHBDD1 NR2C2AP MOSPD1 FRMD4B DPH7 DENND3 DCAF6 TTC3 KIF1B TMEM62 COA1 STK4 RWDD3 ZNF675 EIF5 ZNF582 ITSN1 PIK3R2 PABIR3 ADD2 PREPL USP9Y TLK1 BRWD1 SEPTIN5 UPP1 AUTS2 TRNT1 ELMOD3 SLC67A2 ZNF821 RIF1 NEDD9 PRDM10 SIGLEC12 NKTR RNF144B ZNF514 DNAAF2 THRAP3 TRMO SLC25A30 FYN ZNG1A RAB22A PDLIM5 MAT2B PBRM1 QSER1 PDCD4 DENND10 RPRD1B GPRC5C RNF19A PPP3CA ATG7 DCUN1D4 KCNAB2 RAB31 IFRD1 BTN3A1 EDEM3 STAU1 DHX35 MAPK12 CHUK TMEM216 H2BC5 DENND5B SEMA7A ATP11A LIPT1 PI4KB ANXA2 IRAG2 N4BP2L1 ARPC5 VRK3 INPP1 MEST TANK AMBRA1 SESN1 CLK3 AK5 DCAF17 FMC1-LUC7L2 NDRG2 METTL15 GOLGA8A LANCL1 PPARA TRIM41 S100PBP GRB10 USP20 NNT NUP210 CPLANE2 WDR37 PYROXD1 CHRNA7 PUS10 TRAPPC9 ANGEL2 AP1G1 BANP IFI44L ANXA6 COPB2 NDUFB2 SYNJ2BP-COX16 ROBO3 AKAP7 ZNF577 EHMT1 RRN3 UBXN8 BAZ2A RNF146 BROX CIAO3 ENTPD5 TET2 USP33 ZCCHC10 PRPSAP2 STAU2 GALNT2 EXTL3 TIFAB FHL1 CLIP4 ZNF329 DOCK2 NAT1 RBPMS KIFBP MMP25 IARS1 TMEM234 AHI1 KLHL18 ZNF25 MYO5A STRN3 TRAPPC13 PCNX2 SIRPB1 GLMN MDC1 RABGGTB ZNF616 PFKFB3 STXBP5 ANKRD28 CLK4 SLF1 EMSY PTPN2 OCRL MTHFD1L IRF7 PPHLN1 B4GALT4 STT3A OXCT1 EXD3 ICOSLG KLHDC10 MFSD6 FBXO8 MACO1 BUB1B EBP HELLS ZSCAN25 ETV5 UMAD1 TXK THAP6 DNAJC1 TYW5 TSPAN7 RECK HMGB1 ADD3 TRPS1 SLC16A7 PARPBP PRKCE BORA MNAT1 MPZL3 EFCAB13 EMC10 HNMT KLHL8 MFSD8 NICOL1 NKIRAS1 CD83 ZNF684 CRIM1 ZNF451 VAMP1 YDJC SLC9A9 NCOA5 AVPI1 AKAP9 SLC30A5 WDFY4 SACM1L PIP4K2C DPY19L4 IGF2BP2 CFAP210 SQSTM1 TULP3 UBA3 NPHP3 ZNF587 LRRFIP1 MAP3K4 SPTAN1 POU2F1 IKBKG HSDL2 LPCAT2 CSF2RB CELF1 ZNF518B SBF2 FYB1 RNGTT ASCC1 RABL3 SLCO4A1 CCDC82 ABCA2 GAPT RPTOR TIPE1 TTC9C GCH1 DEPDC5 SLC9A1 SFXN4 WDSUB1 ZNF174 HRH2 GPATCH2 NAA25 ARL15 NME6 SLC17A5 ZNF84 SMIM29 SLC35A1 TTC17 CEP83 FANCM ALDH3A2 PARP2 MTERF4 SHCBP1 PPM1A CYRIB ARHGAP11B HIRA AKNA MRPL43 ZSCAN30 ATP6V0A2 ZNF487 RASA3 REPS2 TRIM14 TMEM39A BICDL1 ZNF804A ERLIN1 TBCEL FAM135A PRKCD HEATR3 PPP2R2D SLC3A2 DHRS1 IPCEF1 LZTS2 CYTH2 ZNF254 MAPK9 PIAS2 SMARCA2 LTBP3 OBI1 MRTFB PPP1R3F MCTP2 SAT2 MON1A ZSCAN2 BICRA CRLF2 ZNF776 SETDB1 SPAG9 ZNF250 LIG4 KNTC1 NOTCH2NLA LATS1 TSEN54 SAP30L PPM1G KDM7A NCAPD3 ELAC1 ANKRD36B MVD SFMBT1 XRCC4 TEC CTC1 FOXK2 PPFIA1 NLRP3 PPP1CB ZNF28 RTN4 CUL5 TFPT DAPK1 NBPF10 CCDC13 CDK2AP1 GGCX BIN1 NBPF8 MED12L RBM48 GBP3 RAPGEF2 INCENP GBP4 PARP11 PICALM MAP2K7 DRAM2 KMT5B KPNA5 NAF1 USP15 DOCK1 SYNJ1 GAPVD1 TNKS2 SETD4 OAS1 TVP23C KLHL2 TKT G3BP2 CCNL2 NDUFAF6 TNRC6B F2R MTMR10 CMSS1 NBPF12 ZNF253 DOCK5 ADGRL1 GRK5 NFYB MBP CENPN NRIP3 INPP5A GAB1 ERCC6 CLASP1 TUT7 BAHCC1 BMAL1 DHX57 C11orf24 NRF1 PID1 MORN1 PXK HPS5 WDR47 PAK4 PRPF40A TUT1 ATXN7L1 ARHGAP23 MTIF3 FNBP1L VPS13A JMJD1C SENP6 FRYL FBXO30 GALNT3 PYM1 ATOSA SYNE1 RNASEH2B RAP2A SMIM24 POLR1B FNDC3A DNAJA1 C8orf76 CEACAM21 CYB5R4 RERE TBL1XR1 IQSEC1 ZNF263 TSGA10 MSR1 ETNK1 PPFIA4 NET1 BACH1 ZNF142 PIKFYVE VPS16 MANBAL HK1 SAR1A ATP7A RGL4 RASA2 SEC31A IL4R TRMT11 MAP3K3 DCAF1 GAS6 CLEC7A ERCC6L2 ZEB1 HMGCS1 ABO TSC1 FBXW7 ATAD2 MGME1 GEN1 TMEM260 NDUFAF5 UHRF2 IMMT MPHOSPH9 RIC1 BRCA1 USP42 PRDM2 ECT2 RGS3 TNNT3 SLC71A1 MELTF EIF2AK3 SMIM11 MIGA1 KANK2 MAP4K5 POFUT3 NUB1 PSMD12 TDP1 TPGS2 MFF NMNAT1 SAMD9L BRD4 CARD11 ABCG1 DDX3Y CEP250 PAG1 PARP14 RNF8 ZNF429 TEFM AUH RBM25 ARHGEF3 BLTP1 DGLUCY FBXW11 DOCK10 ADNP2 ANKRD44 CLASP2 ITPKB IFNAR2 ACSM3 MEAF6 TMCC2 BRCA2 RFWD3 PHACTR4 NR2C1 UBA6 CHTOP ACACA SCAF11 MIB1 HDAC9 GCN1 RRP8 CALML4 MSL3 LRRC40 TMEM51 SLC12A6 TUBE1 UBE2Q2 EGFL7 HNRNPA3 SYNJ2 ZNF584 NKAPD1 MBNL1 DHX40 ZNF333 ZRANB3 GNE AP2M1 ANKRD17 ZNF212 SUDS3 SP110 ARB2A ZNF70 ERAP2 MKNK1 BAZ1B LETM1 MUC1 SGK3 ZNF566 MACF1 ANKRD36 ALKBH1 MAP7 EFR3A SUPT6H UBE2K ARMC2 TM2D2 CA5B FKBP14 TTC8 CCP110 ZNF266 MAP3K1 MTCP1 KIF20A TVP23C-CDRT4 RPS10-NUDT3 URI1 NOTCH2 ZCWPW1 PPP6R3 TBC1D24 RFTN1 DICER1 GTF2IRD2B ADAT2 ABCA5 CCNG1 RNF34 MYH10 RNPC3 ABHD2 MOSMO LYPLAL1 ST7L MED17 RAB5B TNFRSF10B FIG4 ANKS3 JADE3 CSPP1 GYPB C5AR2 UNC45A SENP5 SH2B2 ZNF875 SLC22A15 CD72 ACAD11 SFPQ GPCPD1 ZNF69 MRPL33 CPEB2 BPTF UBE4B ZNF765 HOMER2 CAMKMT TOR1AIP1 CNOT1 PARG CFLAR PLCXD1 SPTLC1 CHD3 PER1 ARHGEF18 ZNF260 CREM PTBP2 COX7A2L SAXO6 WDCP GGT1 MICALL2 UPRT YARS2 ZNF202 COQ8B PCF11 VTA1 ZNF234 ADAM28 C2orf92 CD47 TLR1 ELF1 SLC25A51 ZDHHC16 PPRC1 WDR27 KSR1 POLK PSKH1 FAR2 NR2C2 FASTKD1 GTPBP10 AHNAK HELB NBPF9 RNF103 GEMIN7 ARAF EPC1 NIPAL3 KDM5D LARS2 PLEK PLSCR1 IL15RA TMEM143 PPARGC1B HOOK2 ATG2B DOCK7 OSBPL8 RBM4B CFAP44 EWSR1 RGS19 GMPR2 ALG11 KIF27 FAM161B MFSD1 VPS13C MGAM FAM3A PCNX1 USP35 ZFYVE16 ZNF10 CD55 SKP2 CASK TNRC18 ABCA1 ADORA2B MSN ATP9B PRUNE1 NRG4 VLDLR SDCCAG8 SUV39H2 RIPK1 THAP5 IFNAR2-IL10RB SMG1 MTERF3 UBC TRMT44 NRDE2 APEX2 SMPDL3A TPTEP2-CSNK1E HGF DDX60L SYNRG ZC3H12D KCTD1 SAMSN1 PARP12 TBC1D5 PTPRC VPS8 STX2 RAB2B EPG5 PPP1R16B RAP1A ZNG1E PIK3R4 ZNF350 TMEM273 UVSSA EDEM1 ST8SIA4 ATP8A1 METTL3 ARHGEF1 RETREG2 GLS RASA4
Column: 41467_2022_35369_MOESM8_ESM.xlsx-Background_3-Gene
Caption: discovery. First we applied CHESSBOARD to a joint dataset (samples = 1089, LSV = 296**5)**  Supplementary Data 5

Paper: PMC9813260 (part 4 of 5)
